Paper: PMC7048313 (part 4 of 4)
Gene lists read by software from the paper's tables and supplementary files (Rummagene). Names were converted to human gene symbols, whatever the organism studied; row order is not kept.

Column: pcbi.1007652.s003.xlsx-Communities2017_HUGO_extended-Unnamed_11
Caption: Table containing computed PageRanks of Wikipedia protein pages within the reduced network, definitions of hidden protein connection communities.(XLSX)  Click here for additional data file
Genes (130): IL2RB, ARL2, ACVR1C, BCL2L10, PAX9, SPG7, ICAM3, CCT2, UBE2K, SERTAD1, CSF1R, BAK1, FGF2, AXL, MPLKIP, SMARCD1, SIN3B, RAC3, SATB1, SUMO1, YPEL3, TRPV3, IFNAR2, NOS1AP, CDH11, JAK2, STRIP1, GATA4, CAV1, AFP, PLAU, EIF2A, HSD17B4, FILIP1, POLR2A, RECK, POLR2K, MNT, CLCNKA, FOXN1, NR1H3, NPAS2, ATF4, CD27, CACNB3, WNK1, ESR1, SLC4A1, CELSR1, ERBB3, GDF2, RABAC1, DTNB, MDFI, FEN1, MNX1, CLK1, CDKN1B, MEX3D, LMO2, HLA-G, KCNIP3, RFC4, KRT19, DCTN2, RIGI, DUOX2, IFNAR1, GNRH2, AGTR2, PREP, CCN6, MMP13, KCNJ3, PARP1, RNF2, IAPP, C3AR1, ABCA1, AGO2, CABIN1, PRCP, CDK5RAP2, ALOX5AP, ZWINT, SNX17, PLD2, CD34, SOX11, EFEMP1, VAMP8, APOBEC3H, BRCA1, EIF3H, CRKL, PPP2R3A, AKAP10, HAPLN2, SOS1, REV1, NTF3, TAPBP, RNF24, ACTN2, HBA2, JUN, BLOC1S1, UNC13B, GRB2, MCM10, EMC9, RAP2A, PEX13, AR, SNRPD1, ARRB2, EPHA2, CELA1, PPP1CB, PLXNA4, TNR, FANCI, S100A7A, C1D, IL11, SPDEF, ATP6V1C1, CALCA, SST, MDM4

Column: pcbi.1007652.s003.xlsx-Communities2017_HUGO_extended-Unnamed_12
Caption: Table containing computed PageRanks of Wikipedia protein pages within the reduced network, definitions of hidden protein connection communities.(XLSX)  Click here for additional data file
Genes (115): STX8, GTF2H5, NTHL1, AXIN2, WNK4, RB1, KISS1R, IL1R1, KRT18, CCN5, ATG7, GRPR, CEBPD, PRDX3, LCP2, CELA2B, KNL1, HCK, VPS29, HLTF, ACTN4, APOBEC4, ADRB2, MAPRE1, CNTF, SYTL2, KCND2, AKAP6, RNF7, TAF15, KCNJ10, EIF1AX, TRPM7, NHERF2, EIF3G, EPHB3, ATP6V1D, TRPC1, OLR1, SOX12, RGR, CD44, PEX3, PTK2B, CACNA2D1, CRTC2, SMYD3, HTR1A, PLCG1, RPA1, PRKAR1A, FGFR1, PROS1, NISCH, XBP1, ACVR1B, RANGAP1, BCL10, IAPP, RAB11FIP2, AGTR1, PCSK4, PC, SGCZ, RFC2, KLF15, CTNND1, SRPK2, UBE2E1, NELFE, IL2, NEO1, RXRG, POLM, TLE1, GPR17, MBL2, SEMA6A, FAP, LOXL2, PPP2R5D, BAD, MAP3K1, ARFRP1, GATAD2B, CLSTN1, SNRPD2, FOXK1, PPP2CA, KAT2B, GDF3, PALB2, FGF9, ORC1, CTLA4, SKP2, DNM1, MAP2K4, SHC3, SLPI, BLOC1S5, RAC2, AGER, RIPK1, MICA, OSTM1, NR3C1, RABEP1, SRF, ELK3, ITGB1, NR1D1, CAMKK2, AHSA1, BRCA2

Column: pcbi.1007652.s003.xlsx-Communities2017_HUGO_extended-Unnamed_13
Caption: Table containing computed PageRanks of Wikipedia protein pages within the reduced network, definitions of hidden protein connection communities.(XLSX)  Click here for additional data file
Genes (94): CERT1, APOB, USP9X, DAB2IP, NCOA5, NELL1, BCL2, GUCY1B1, PTPRF, EIF3F, TESK1, PRKCI, ITK, OTX2, GDF5, TRIM23, TMEM59, ARHGEF11, APOA2, CRKL, RING1, KIF5A, DUOX1, DLGAP5, ARHGEF7, NFATC2, SMC3, CLIC6, SLX4, RXRB, PLN, GFRA3, TAF13, ACTL6B, CPA3, SPIB, ATF6, ESR1, ACVR1, ABI1, CACNA2D2, BRCA1, DAG1, KRIT1, PYCARD, RFC5, STAT5A, RIMS2, CCNB1, EZH1, PPP2R1A, IL1RAP, IL7, RPA1, ACTR1A, SNX5, CDK2AP1, RORA, KRT17, BLOC1S4, SDCCAG8, ATP6AP2, CASP9, TIMP4, UGCG, KCNJ15, GPR37, PSEN2, LOXL1, HSPA8, SYN3, MRE11, MNAT1, UBE2M, CFH, KCNA2, PARD3, NEIL1, FOXA1, PEX6, HTR1B, TNC, TRPV5, CXCL8, STAT3, MLH1, ARRB1, HLA-DQA1, TANK, SOX21, TNNC1, AKAP4, POLR3C, PROC

Column: pcbi.1007652.s003.xlsx-Communities2017_HUGO_extended-Unnamed_14
Caption: Table containing computed PageRanks of Wikipedia protein pages within the reduced network, definitions of hidden protein connection communities.(XLSX)  Click here for additional data file
Genes (82): RAB25, EIF6, CDH3, AP4B1, SNX27, HLA-DRB3, GDF6, SLC2A2, PRLH, IL6ST, RAD51C, HSP90AA1, MAPRE2, STK24, NFATC1, S100A10, VDR, MIP, SCARB1, SNAP29, DOCK1, KCTD7, EYA2, HNRNPA1, KCNA4, CDC6, PPP2R5B, LIN7A, CEBPA, EIF3L, NPPB, F2RL1, SS18L1, RANBP1, ZEB2, PEX10, SERPINF2, RYR3, KRT16, RARB, TBK1, DSN1, FOXA2, MITF, CD46, TMEM106B, MDM2, RBBP5, VPS4A, IL18R1, MAP3K8, GSAP, BIRC7, PAX1, ARL4D, PEX11B, GTF2F1, PNKP, ABCA4, HPS6, TP53INP1, CASP8, APOBEC3C, BARD1, GFRA2, SYNM, PALM2AKAP2, LIFR, FGFR1, PAXIP1, ARHGAP32, ATG5, SSX2IP, NELL2, TRIM22, SORBS2, BRCA1, BIRC6, HTR1D, CD209, NCK1, ATP7B

Column: pcbi.1007652.s003.xlsx-Communities2017_HUGO_extended-Unnamed_15
Caption: Table containing computed PageRanks of Wikipedia protein pages within the reduced network, definitions of hidden protein connection communities.(XLSX)  Click here for additional data file
Genes (72): CFI, MAPKAPK2, ATF2, KRT8, DDX11, TOP2B, SMURF1, DOT1L, FN1, BRCA1, LHX3, RARG, F10, STK25, VAV1, SMARCD2, XRCC2, BLNK, ERC2, RHOA, FCER2, PCNA, FOXA3, BRCA2, CCND3, XIAP, AP4M1, SNAI1, PDE4B, RBPMS, OBSCN, RAB11FIP5, GGA3, CXCL8, GSK3B, U2AF2, CNKSR2, ARHGEF25, ABCD2, SYNCRIP, DRD5, UBC, SNX4, ERAP1, CHD1L, LIN7C, TRIP13, ORC2, TPX2, NPPA, AR, CREBBP, MAP3K4, HDAC1, TRIM37, IKBKE, JAK3, EIF3D, GDF10, UBE2O, RAF1, AGL, HPN, VTI1B, SLC30A1, BDNF, KCNN4, GBX2, RASSF9, JAK1, XPO5, APBB1

Column: pcbi.1007652.s003.xlsx-Communities2017_HUGO_extended-Unnamed_16
Caption: Table containing computed PageRanks of Wikipedia protein pages within the reduced network, definitions of hidden protein connection communities.(XLSX)  Click here for additional data file
Genes (64): PEX16, CFHR5, SLC14A1, BCL9, APOA4, CDC25A, IL6R, PTPRM, CTSG, F2R, ADRM1, JUN, KIF1C, ING5, KRT5, SCRIB, NR1H2, M6PR, NLRP1, MECOM, RAB23, SOX10, GDF11, IGF1, KCNIP2, RAD51, ESR1, CLASP1, ERCC1, ETHE1, DPEP1, TP53BP1, SYVN1, MAP2K6, NUTF2, PRKAR1A, SART3, CHRM3, MAP3K10, KCNJ16, BCL2L1, CTNNB1, TRAF3IP3, PPP2R5E, CREM, CBL, SYT2, IL1A, KCNIP3, HTR2B, ANKRD1, DBF4, SYN1, EIF3J, TNFRSF8, GLUD1, JAK1, CDK2, HDAC2, NGF, RHOG, VAMP4, F5, ZRANB2

Column: pcbi.1007652.s003.xlsx-Communities2017_HUGO_extended-Unnamed_17
Caption: Table containing computed PageRanks of Wikipedia protein pages within the reduced network, definitions of hidden protein connection communities.(XLSX)  Click here for additional data file
Genes (57): CDK4, RP9, IRS2, MEOX2, FOSL1, IFITM1, CD40, ST7, ITGA10, SERPINE1, HLA-DQA2, PTPRB, AQP5, NEK9, CYTH1, TRIO, SUPT5H, NGFR, MCOLN2, DLX3, HTR5A, KRT6C, DPP4, CARD11, UBQLN1, TRIM29, TRAF1, SPG21, CLINT1, PEX26, PRDX4, PPP2R3B, DOC2A, CCND1, PLTP, MAP3K2, C1R, EIF3K, CFAP91, MYC, AGTR1, INHBA, CADPS, IGF2, E2F4, CMKLR2, STX1B, CDC27, WRNIP1, ORC4, SYN2, MAP2K3, KCNJ9, NCK1, KCNMB1, RAF1, CCR4

Column: pcbi.1007652.s003.xlsx-Communities2017_HUGO_extended-Unnamed_18
Caption: Table containing computed PageRanks of Wikipedia protein pages within the reduced network, definitions of hidden protein connection communities.(XLSX)  Click here for additional data file
Genes (48): CHTF18, CCN1, TDP2, INHA, ACAT2, AKAP9, WWP2, TNPO2, IL13, TGIF1, VCL, RASA1, GZMB, OTUB1, RND1, FLNB, RASA3, KCNA3, YY1, PLD2, SLC14A2, KRT81, MEOX1, NBPF10, HTR6, NKX3-1, GAPVD1, MAP3K12, CDK6, TRAIP, APOBEC1, F2RL3, MCOLN3, MARCKSL1, MRPL28, ADAMTS13, LIPE, TACC1, ALDH16A1, PPARG, CEBPE, STX3, ORC5, CIP2A, MAP7, LDB3, CCNE1, SIN3A

Column: pcbi.1007652.s003.xlsx-Communities2017_HUGO_extended-Unnamed_19
Caption: Table containing computed PageRanks of Wikipedia protein pages within the reduced network, definitions of hidden protein connection communities.(XLSX)  Click here for additional data file
Genes (44): CD38, AFG3L2, GAB1, EP300, REC8, GADD45A, ANLN, CPA6, ULBP2, CEP152, POU1F1, NRAS, MCL1, SMARCB1, F3, NAIP, DRD3, RCHY1, YWHAH, CDC6, HDAC1, CKAP5, PNRC1, KRT86, RGPD5, FURIN, RAD50, KCNB1, SCARB2, TAOK2, ELAVL4, PNPLA6, STX10, QNG1, WASL, ORC3, FBLN1, INHBB, MYPN, APBA2, RXRA, BAIAP3, PTK2B, IL31

Column: pcbi.1007652.s003.xlsx-Communities2017_HUGO_extended-Unnamed_20
Caption: Table containing computed PageRanks of Wikipedia protein pages within the reduced network, definitions of hidden protein connection communities.(XLSX)  Click here for additional data file
Genes (37): RNF4, TUBGCP2, ABL2, KCNE3, CTNNB1, SYT9, ZNF423, AQP6, TK1, GRM2, ZFP36, MYOM1, ULBP1, APTX, GRK2, AP4E1, MAP3K13, BGLAP, CCNA2, GLP1R, STAT3, DOCK2, ING1, CRADD, VTI1A, KRT85, NUP62, TLN1, NMI, UNC13B, ESPL1, DDX5, VAV1, BCL2L11, CDSN, CD14, RALGDS

Column: pcbi.1007652.s003.xlsx-Communities2017_HUGO_extended-Unnamed_21
Caption: Table containing computed PageRanks of Wikipedia protein pages within the reduced network, definitions of hidden protein connection communities.(XLSX)  Click here for additional data file
Genes (33): AGT, PLSCR1, STAT2, IFIH1, SRA1, SERPIND1, NUP98, AHNAK, NCOA3, MAFB, THBD, E2F2, RIN1, RBPJ, BAZ1B, MCOLN1, ULBP3, KRT83, CBLC, SNAP25, ALDOB, EEF1A1, GRAP2, ZFYVE9, KCND3, CCNO, PHB1, MYOZ1, HRAS, SYT11, SYNRG, GRM3, MAP6

Column: pcbi.1007652.s003.xlsx-Communities2017_HUGO_extended-Unnamed_22
Caption: Table containing computed PageRanks of Wikipedia protein pages within the reduced network, definitions of hidden protein connection communities.(XLSX)  Click here for additional data file
Genes (29): KRT80, PCLO, NCOR1, PRIMA1, RECQL, MDC1, IL7, NLRC4, CCNA2, BMPR1A, RNF11, RAF1, MAP2K7, ARVCF, STX1A, GRM7, FHL2, MT-CO2, PPARG, BRF1, PDE6D, EEF1B2, CREB3, KLRK1, KCNQ4, RND3, GIT1, TUBGCP3, SERPINE2

Column: pcbi.1007652.s003.xlsx-Communities2017_HUGO_extended-Unnamed_23
Caption: Table containing computed PageRanks of Wikipedia protein pages within the reduced network, definitions of hidden protein connection communities.(XLSX)  Click here for additional data file
Genes (26): GGCX, GLP2R, AFTPH, MAPK1, PNN, BMX, NCOR2, CALR, UBC, LNX1, TUBGCP5, COL17A1, RPS6KA1, NOL3, NELFB, CEBPZ, NODAL, KCNH1, MYC, CD28, RANBP3, MT-CO3, CISH, RBBP8, RHOD, HTR7

Column: pcbi.1007652.s003.xlsx-Communities2017_HUGO_extended-Unnamed_24
Caption: Table containing computed PageRanks of Wikipedia protein pages within the reduced network, definitions of hidden protein connection communities.(XLSX)  Click here for additional data file
Genes (22): RNF14, CANX, RND2, CREBBP, ANXA5, CDC25C, PTPRK, NLRP7, NR4A2, SYTL1, AKAP5, NELFA, CAPN3, DIABLO, PPP1R2, CEBPG, TUBGCP6, NCK2, TUB, ICAM1, PRKACA, KCNAB2

Column: pcbi.1007652.s003.xlsx-Communities2017_HUGO_extended-Unnamed_25
Caption: Table containing computed PageRanks of Wikipedia protein pages within the reduced network, definitions of hidden protein connection communities.(XLSX)  Click here for additional data file
Genes (21): CD8A, KCNMB2, RRM2B, ATF5, VCP, PCDH11X, PPARA, NR0B2, TRIM63, FHL2, APAF1, NFAT5, CYP4F11, TUBGCP4, RHOH, APOH, CCL5, SYT7, HDAC1, SHB, CARD10

Column: pcbi.1007652.s003.xlsx-Communities2017_HUGO_extended-Unnamed_26
Caption: Table containing computed PageRanks of Wikipedia protein pages within the reduced network, definitions of hidden protein connection communities.(XLSX)  Click here for additional data file
Genes (19): DHX58, TRIP10, TPM2, PRL, KCNMB3, SNW1, UCP2, PIAS4, CADPS2, RPS6KA3, PCNT, RASGRP1, RIPK1, ATF6B, RNF41, CDH1, CD40LG, NPAS2, PPBP

Column: pcbi.1007652.s003.xlsx-Communities2017_HUGO_extended-Unnamed_27
Caption: Table containing computed PageRanks of Wikipedia protein pages within the reduced network, definitions of hidden protein connection communities.(XLSX)  Click here for additional data file
Genes (19): ANKRD2, DNAJC6, BATF, TFE3, ADORA2A, SERPINB5, KCNN2, MID2, BTRC, GADD45B, GSC, EPS8, VCAM1, TERF2IP, RIPK2, UCP3, PPARGC1A, MALT1, DOCK7

Column: pcbi.1007652.s003.xlsx-Communities2017_HUGO_extended-Unnamed_28
Caption: Table containing computed PageRanks of Wikipedia protein pages within the reduced network, definitions of hidden protein connection communities.(XLSX)  Click here for additional data file
Genes (18): ZBTB16, WIPF1, CARD9, PICK1, GAS6, GADD45G, KCNQ5, PDLIM1, VEZT, RNF8, DOCK4, DTX1, HTRA2, PDX1, ATF7, KAT5, HOXC8, ITGAX

Column: pcbi.1007652.s003.xlsx-Communities2017_HUGO_extended-Unnamed_29
Caption: Table containing computed PageRanks of Wikipedia protein pages within the reduced network, definitions of hidden protein connection communities.(XLSX)  Click here for additional data file
Genes (18): ITGAL, BAG1, CEP63, STRAP, AIM2, SMARCB1, RNF31, LEPR, ANK1, MT-CYB, PIM1, PARP2, FGA, NFATC4, KCNE4, MAP3K20, CGNL1, RCC2

Column: pcbi.1007652.s003.xlsx-Communities2017_HUGO_extended-Unnamed_30
Caption: Table containing computed PageRanks of Wikipedia protein pages within the reduced network, definitions of hidden protein connection communities.(XLSX)  Click here for additional data file
Genes (18): CEP68, MAP2K5, ITGAM, MIB1, GPR119, KCNMB4, FGB, PCDH11Y, BRCA1, DAP3, DYNLL1, GRM1, DOCK8, PSTPIP1, NRIP1, ANKRD23, NLRX1, SMURF2

Column: pcbi.1007652.s003.xlsx-Communities2017_HUGO_extended-Unnamed_31
Caption: Table containing computed PageRanks of Wikipedia protein pages within the reduced network, definitions of hidden protein connection communities.(XLSX)  Click here for additional data file
Genes (18): GRM5, MYOM2, TRIM33, G6PC1, CR2, LTK, NCOA6, WRN, MED6, NLRP6, FMNL2, TRIM31, KCNIP4, MGP, TMEM229B, TBP, SND1, BTG2

Column: pcbi.1007652.s003.xlsx-Communities2017_HUGO_extended-Unnamed_32
Caption: Table containing computed PageRanks of Wikipedia protein pages within the reduced network, definitions of hidden protein connection communities.(XLSX)  Click here for additional data file
Genes (17): PRKAR2B, GRM6, CDT1, EGFR, TADA3, KCNA6, RNF111, SMAD3, MOS, PCNA, DOCK3, CPB2, SH2D3C, NLRP10, CRHBP, MARCHF7, CD1D

Column: pcbi.1007652.s003.xlsx-Communities2017_HUGO_extended-Unnamed_33
Caption: Table containing computed PageRanks of Wikipedia protein pages within the reduced network, definitions of hidden protein connection communities.(XLSX)  Click here for additional data file
Genes (16): ITGB3BP, TRIM33, CARD14, ORC2, ESR1, PTPRC, DOCK9, KCNA10, MET, AZGP1, LAMTOR3, DFFA, BCL2L2, GRM8, RUNX2, GRAP

Column: pcbi.1007652.s003.xlsx-Communities2017_HUGO_extended-Unnamed_34
Caption: Table containing computed PageRanks of Wikipedia protein pages within the reduced network, definitions of hidden protein connection communities.(XLSX)  Click here for additional data file
Genes (15): PDE4A, PSEN2, ITIH2, CKS1B, RAD51, ERBB2, DOCK6, CREBBP, CAT, MS4A1, MAML1, CTNNB1, PPP1R15A, RNF111, BTG1

Column: pcbi.1007652.s003.xlsx-Communities2017_HUGO_extended-Unnamed_35
Caption: Table containing computed PageRanks of Wikipedia protein pages within the reduced network, definitions of hidden protein connection communities.(XLSX)  Click here for additional data file
Genes (14): DOCK11, FGL2, ZAP70, MINK1, UQCRC1, CDC23, IKBKG, DSP, JDP2, TRIM68, PFKM, EGFR, EPB41L1, ATR

Column: pcbi.1007652.s003.xlsx-Communities2017_HUGO_extended-Unnamed_36
Caption: Table containing computed PageRanks of Wikipedia protein pages within the reduced network, definitions of hidden protein connection communities.(XLSX)  Click here for additional data file
Genes (14): COP1, ISL1, TRAF2, CREBBP, COX17, NCOA1, HTT, MAPK11, IL18, ARHGAP31, PLG, ORC4, LMTK2, PSEN1

Column: pcbi.1007652.s003.xlsx-Communities2017_HUGO_extended-Unnamed_37
Caption: Table containing computed PageRanks of Wikipedia protein pages within the reduced network, definitions of hidden protein connection communities.(XLSX)  Click here for additional data file
Genes (13): F11, NCOA3, PFKL, NCOR2, CD28, BCR, IL16, JUN, COX4I1, GSK3B, PPM1B, RNF40, MAPK10

Column: pcbi.1007652.s003.xlsx-Communities2017_HUGO_extended-Unnamed_38
Caption: Table containing computed PageRanks of Wikipedia protein pages within the reduced network, definitions of hidden protein connection communities.(XLSX)  Click here for additional data file
Genes (13): JPT1, EPOR, PCK1, IRAK1, TRIM3, PLD1, IL21, RUNX1, OGG1, DAPK3, ANAPC1, TFPI, MUC1

Column: pcbi.1007652.s003.xlsx-Communities2017_HUGO_extended-Unnamed_39
Caption: Table containing computed PageRanks of Wikipedia protein pages within the reduced network, definitions of hidden protein connection communities.(XLSX)  Click here for additional data file
Genes (13): CHEK2, TRIM9, NFYC, NDUFS2, THBD, TIAM1, APAF1, AXIN1, DISC1, DAG1, ORC5, WNK3, IL33

Column: pcbi.1007652.s003.xlsx-Communities2017_HUGO_extended-Unnamed_40
Caption: Table containing computed PageRanks of Wikipedia protein pages within the reduced network, definitions of hidden protein connection communities.(XLSX)  Click here for additional data file
Genes (13): ZAP70, IQGAP1, PJA1, MAP3K11, SERPINA5, PFKP, RELA, ORC3, MAPK13, FANCA, IL27, KLF13, AKT1

Column: pcbi.1007652.s003.xlsx-Communities2017_HUGO_extended-Unnamed_41
Caption: Table containing computed PageRanks of Wikipedia protein pages within the reduced network, definitions of hidden protein connection communities.(XLSX)  Click here for additional data file
Genes (13): RNF135, IL24, PTPRM, KIT, LRP1, TANK, ARHGDIA, SRGAP2, PFKFB2, NFKBIE, HRK, CSNK2A1, RELA

Column: pcbi.1007652.s003.xlsx-Communities2017_HUGO_extended-Unnamed_42
Caption: Table containing computed PageRanks of Wikipedia protein pages within the reduced network, definitions of hidden protein connection communities.(XLSX)  Click here for additional data file
Genes (13): F2R, ARHGAP5, MAPK8, CDON, COX4I2, PPM1B, SMARCA4, BCR, IL22, ALDOC, RLIM, RPS6KA4, EGFR

Column: pcbi.1007652.s003.xlsx-Communities2017_HUGO_extended-Unnamed_43
Caption: Table containing computed PageRanks of Wikipedia protein pages within the reduced network, definitions of hidden protein connection communities.(XLSX)  Click here for additional data file
Genes (10): IL20, EP300, NPM1, DAD1, SH3RF1, SOS1, PRDM16, FBXW11, ARHGAP32, CSNK2A2

Column: pcbi.1007652.s003.xlsx-Communities2017_HUGO_extended-Unnamed_44
Caption: Table containing computed PageRanks of Wikipedia protein pages within the reduced network, definitions of hidden protein connection communities.(XLSX)  Click here for additional data file
Genes (10): BLM, NDUFS1, LCP2, PCNA, BCL3, IL19, BOLL, RAPGEF2, IQGAP2, RNF25

Column: pcbi.1007652.s003.xlsx-Communities2017_HUGO_extended-Unnamed_45
Caption: Table containing computed PageRanks of Wikipedia protein pages within the reduced network, definitions of hidden protein connection communities.(XLSX)  Click here for additional data file
Genes (10): AIRE, CEP250, CDKN1A, RNF128, RET, FANCC, UBXN11, SRF, PLAAT3, VDAC1

Column: pcbi.1007652.s003.xlsx-Communities2017_HUGO_extended-Unnamed_46
Caption: Table containing computed PageRanks of Wikipedia protein pages within the reduced network, definitions of hidden protein connection communities.(XLSX)  Click here for additional data file
Genes (9): MYC, DDIT3, FANCA, PJA2, LMX1A, FGFR1, CD80, EGFL7, BCL2L13

Column: pcbi.1007652.s003.xlsx-Communities2017_HUGO_extended-Unnamed_47
Caption: Table containing computed PageRanks of Wikipedia protein pages within the reduced network, definitions of hidden protein connection communities.(XLSX)  Click here for additional data file
Genes (9): NCOR2, CD86, UQCR10, CBLL1, FANCD2, FGF21, NELFB, GAB2, MED13

Column: pcbi.1007652.s003.xlsx-Communities2017_HUGO_extended-Unnamed_48
Caption: Table containing computed PageRanks of Wikipedia protein pages within the reduced network, definitions of hidden protein connection communities.(XLSX)  Click here for additional data file
Genes (9): FOSL2, RARRES2, COX5B, MCM6, TRIM23, JAK2, FANCG, MADCAM1, AKT1

Column: pcbi.1007652.s003.xlsx-Communities2017_HUGO_extended-Unnamed_49
Caption: Table containing computed PageRanks of Wikipedia protein pages within the reduced network, definitions of hidden protein connection communities.(XLSX)  Click here for additional data file
Genes (8): CDC42, CTNNB1, TNFRSF4, MAPK13, NCOA6, MAPK8, PFKFB4, UQCRB

Column: pcbi.1007652.s003.xlsx-Communities2017_HUGO_extended-Unnamed_50
Caption: Table containing computed PageRanks of Wikipedia protein pages within the reduced network, definitions of hidden protein connection communities.(XLSX)  Click here for additional data file
Genes (7): CCL7, UQCRC2, CDK2, CSTF2, MAP4K1, HDAC2, ACACB

Column: pcbi.1007652.s003.xlsx-Communities2017_HUGO_extended-Unnamed_51
Caption: Table containing computed PageRanks of Wikipedia protein pages within the reduced network, definitions of hidden protein connection communities.(XLSX)  Click here for additional data file
Genes (7): CCND1, HDAC3, CCL20, PTK2, RFX6, UQCRFS1, NELFE

Column: pcbi.1007652.s003.xlsx-Communities2017_HUGO_extended-Unnamed_52
Caption: Table containing computed PageRanks of Wikipedia protein pages within the reduced network, definitions of hidden protein connection communities.(XLSX)  Click here for additional data file
Genes (7): IRS1, ATF2, GYG1, CCL18, UQCRH, MAPK1, UBE2D1

Column: pcbi.1007652.s003.xlsx-Communities2017_HUGO_extended-Unnamed_53
Caption: Table containing computed PageRanks of Wikipedia protein pages within the reduced network, definitions of hidden protein connection communities.(XLSX)  Click here for additional data file
Genes (7): BABAM2, CCL22, CBL, S100A10, RELA, SST, SHOC2

Column: pcbi.1007652.s003.xlsx-Communities2017_HUGO_extended-Unnamed_54
Caption: Table containing computed PageRanks of Wikipedia protein pages within the reduced network, definitions of hidden protein connection communities.(XLSX)  Click here for additional data file
Genes (7): CCK, MAPK8IP3, CCL17, HK2, BRCC3, NFKB2, PDGFRB

Column: pcbi.1007652.s003.xlsx-Communities2017_HUGO_extended-Unnamed_55
Caption: Table containing computed PageRanks of Wikipedia protein pages within the reduced network, definitions of hidden protein connection communities.(XLSX)  Click here for additional data file
Genes (7): MCM7, ALDOA, PLCG1, FASLG, MAP3K4, CCL19, PALB2

Column: pcbi.1007652.s003.xlsx-Communities2017_HUGO_extended-Unnamed_56
Caption: Table containing computed PageRanks of Wikipedia protein pages within the reduced network, definitions of hidden protein connection communities.(XLSX)  Click here for additional data file
Genes (6): CXCL10, GAB1, SKP1, AGRP, NGF, TAOK2

Column: pcbi.1007652.s003.xlsx-Communities2017_HUGO_extended-Unnamed_57
Caption: Table containing computed PageRanks of Wikipedia protein pages within the reduced network, definitions of hidden protein connection communities.(XLSX)  Click here for additional data file
Genes (6): MCM3, GADD45GIP1, PCSK1, CXCL3, GSN, RAPGEF1

Column: pcbi.1007652.s003.xlsx-Communities2017_HUGO_extended-Unnamed_58
Caption: Table containing computed PageRanks of Wikipedia protein pages within the reduced network, definitions of hidden protein connection communities.(XLSX)  Click here for additional data file
Genes (5): CXCL13, CCNA1, CBLB, EP300, FAS

Column: pcbi.1007652.s003.xlsx-Communities2017_HUGO_extended-Unnamed_59
Caption: Table containing computed PageRanks of Wikipedia protein pages within the reduced network, definitions of hidden protein connection communities.(XLSX)  Click here for additional data file
Genes (5): CDC37, BIRC5, DNM1, CD2, PLIN1

Column: pcbi.1007652.s003.xlsx-Communities2017_HUGO_extended-Unnamed_60
Caption: Table containing computed PageRanks of Wikipedia protein pages within the reduced network, definitions of hidden protein connection communities.(XLSX)  Click here for additional data file
Genes (5): MCM4, TRAF2, PCSK2, CD19, INPP5D

Column: pcbi.1007652.s003.xlsx-Communities2017_HUGO_extended-Unnamed_61
Caption: Table containing computed PageRanks of Wikipedia protein pages within the reduced network, definitions of hidden protein connection communities.(XLSX)  Click here for additional data file
Genes (5): PYY, CASP3, FKBP4, PTPN12, CDKN2B

Column: pcbi.1007652.s003.xlsx-Communities2017_HUGO_extended-Unnamed_62
Caption: Table containing computed PageRanks of Wikipedia protein pages within the reduced network, definitions of hidden protein connection communities.(XLSX)  Click here for additional data file
Genes (5): GADD45A, TRADD, RHOQ, KIT, GCGR

Column: pcbi.1007652.s003.xlsx-Communities2017_HUGO_extended-Unnamed_63
Caption: Table containing computed PageRanks of Wikipedia protein pages within the reduced network, definitions of hidden protein connection communities.(XLSX)  Click here for additional data file
Genes (5): CDC34, SORBS2, CSF3R, IDE, YWHAZ
